Paper: PMC12683159
Gene lists read by software from the paper's tables and supplementary files (Rummagene). Names were converted to human gene symbols, whatever the organism studied; row order is not kept.

Column: main.nxml-Table_1-New_Gene_Name
Genes (29): ABCA1, ACAN, BTN1A1, C2CD3, CD320, CD99, ESRP2, FCAMR, FGF20, FMO3, GHR, GNB3, GUCY2D, HOXB8, HOXC10, KIAA0586, MPDZ, PDSS2, PRLR, RAF1, RHCE, SLC9A1, SOX5, SV2A, TMEM263, TNFRSF10B, TXNRD2, VLDLR, WWP1
